Source: Rummagene, which extracts columns of genes from supplementary tables. Genes are given as human symbols even where the study used another organism, and not in the table's order.

Genes (7): GAPDH IL10 IL6 MRC1 NCF1 S100A8 S100A9
Column: 13287_2021_Article_2206.nxml--Gene
Caption: 2−ΔΔCT method, with GAPDH as internal control. Primer sequences are as shown in Table **1**  Primer sequences used in RT-PCRGAPDHp47phoxgp91phoxArg-1iNOSIL-6CD206IL-10IGF-1IL-1βS100A8S100A9

Paper: PMC7944919
